Paper: PMC8765754 (part 1 of 2)
Source: Rummagene, which extracts columns of genes from supplementary tables. Genes are given as human symbols even where the study used another organism, and not in the table's order.

Column: elife-72867-supp1.xlsx-Input_DMSO_vs_GSK591-Gene_Symbol; elife-72867-supp1.xlsx-Input_DMSO_vs_MS023-Gene_Symbol
Caption: Across the three conditions, we identified 1832 unique proteins on chromatin (**Supplementary file 1**)  Chromatin-Associated Poly(A) RNA Enrichment.Enrichment and relative abundance of proteins in chromatin or chromatin-associated poly(A) RNA following treatment with DMSO, GSK591, or MS023 for two days
Genes (1714): PCID2, PCNA, EXOSC7, KRT1, HSPB1, SRSF6, MBNL1, CTTN, CCT4, GPATCH8, PRSS23, ITPR2, SEC13, DHRS7B, SLC25A12, STAU1, HNRNPR, PRKAR2A, MYH4, CD151, ACAT1, PPIB, PIGR, NDUFB6, NOL9, BUB3, SMARCA4, PDIA4, NDUFB5, PRPF4, KRT85, TMEM205, RBM3, EMC7, SSB, RPS15A, COX6B1, CLDN11, PTRH2, GPM6A, RRP9, PPP1CA, SLC25A24, BUD13, DDX10, HNRNPH1, EMC1, TRA2B, ALCAM, HADHB, NUP35, TRIM28, STT3A, RPL26, RRP12, DSP, MARCKS, SMARCA5, CCNL1, GNAQ, NT5E, EIF3H, PTBP2, DNM1, MYO1B, SRSF5, RAB5A, CPSF3, SRSF7, EEF1B2, HNRNPUL1, NGDN, H2AC21, POLR1A, SRSF11, PLOD3, NOP16, SRP14, RBM7, RPL27, BCAS2, PRP4K, COX7A2, MTREX, HSPA9, H1-5, PRKDC, RPL15, H1-2, NUP98, TMEM109, SLC25A22, ZNF638, HSP90AB1, MAP2, CELF1, NKRF, RUVBL1, HMGN1, SYNGR3, PGAM5, GNA13, GLYR1, EHMT1, KRAS, DDX28, RBM15B, MBP, CNBP, SRSF2, HMGB3, HPCAL4, SNRNP200, SAR1A, MYADM, HDLBP, CBLL1, SEMG1, GRWD1, DLST, TSPYL1, ATP6V1B2, GNMT, RPL23A, AP2A1, SENP1, KDM1A, PFKL, KLC2, ATP2A2, EHD2, IDH3B, SRSF3, SSR3, LIMD1, LDHB, USP42, RAI1, ARPC1B, KGD4, POLR1C, PNO1, SCO2, SPTBN1, BAIAP2L1, LAMP1, ITGB5, NSF, MYH9, G3BP1, MRPL30, RPS2, PUM2, S100A10, TASOR, ATRX, RPS15, KRT18, RAB27B, MYOF, EDC4, PARP1, B4GALT1, RPRD1A, PRPF38B, NDUFS2, LUC7L3, CHTOP, RAB10, RPN1, CREB1, CYC1, POLR2I, PSMD14, NCBP1, DLD, PRPF6, STAG2, MT-CO2, SLC25A11, HMGN2, CTNND1, MATR3, COX7A2L, HNRNPM, EXOG, TUFM, RPS25, BMS1, HS2ST1, SLC35E1, AHNAK, CHCHD3, RAB35, GLCE, EPRS1, RPL35, NDUFA3, RPL12, MRPL38, BCAM, SETD2, ENO1, KRT2, GATAD2A, HNRNPL, ZCCHC9, EHMT2, GRSF1, XPO1, PPP1R9A, RPS10, SNW1, PPP1CB, APOO, ARHGAP11A, ABCB8, FIP1L1, GNB1, ISG20L2, FCF1, COA3, SUMO4, SEC11A, PGRMC2, CPSF6, GNAI3, PRDX2, KPNA1, PHRF1, NCOA4, ACTR3, MCU, TM9SF1, MRPS11, PHF5A, EIF3F, MRPL45, NDUFA6, IGF2BP2, ATP5F1D, NDUFA10, RAB5B, NDUFS4, IGF2BP3, PALM, SPTAN1, ENO2, SF3B4, MSH2, SREK1, RPL10A, ATP5IF1, SLC26A2, CAV1, FAF2, CS, LARP1, RPS19, IDH3A, MRPL2, SMC3, APOOL, TAX1BP1, H2AX, PHB1, HNRNPA3, EIF3I, USP39, NFASC, MYLK, RPL18, RANGAP1, RPL30, RBM6, THOC5, ATP1A3, SF1, EXOSC2, TBL2, TFAM, RPL7A, GALNT7, PAK1IP1, NDUFB3, SLC16A3, HCCS, CSE1L, EMC8, G6PD, ARPC4, AKR1C2, ACTBL2, MGST1, GPD2, UGDH, HSP90AA1, RPL37A, RPS24, TNS3, GSR, URB2, ALDH3A2, PABPC1, RPRD2, FUBP1, RBM5, POLR2E, PPP3CB, UHRF1, NRCAM, KRT9, HNRNPD, HNRNPK, RAD21, GAPDH, FBXO11, H2BC21, ABT1, HNRNPUL2, SUPT6H, ACBD3, RAVER1, CMSS1, CERS2, EMG1, SUPT16H, RRP36, AKAP17A, KIF23, XRN2, ACTL6A, RPF1, EPHA7, MRPL47, NEFL, RPL4, HSPA5, ACTN1, RFC1, GABRA5, DPYSL2, PCBP2, TM9SF3, LIG3, PDHB, KHDRBS1, NUP205, TAF15, POLR2G, PHGDH, RNPS1, STEEP1, EXOSC6, ATP5F1E, RPL19, SLC35B2, PCBP3, RPL10, DCD, ALDOC, UTP20, SYNCRIP, VAMP3, RPL8, MARCKSL1, MDC1, SCAMP4, KRT75, TMED4, KIFC3, MTUS1, MCM2, RAP2B, CAPZA2, RPL7, SFXN1, BAZ2A, DDX21, POGZ, NUCB1, UTP6, PLCD3, MYO5A, GORASP2, ZDHHC5, TUBB2B, METTL16, DDX3Y, RPA1, SLC29A1, ADAR, LAS1L, NSA2, NOP9, MYO19, CCDC59, CCDC137, IK, LSM14A, SPCS3, ALDH3B1, EMC2, RAB21, SIN3A, PHF14, DHX30, UQCRFS1, NUP188, MICOS10, MAP1B, CYB5R3, THRAP3, ARMC10, NUP153, NEDD8, SPCS2, NSMCE1, EMC10, SUPT4H1, PLOD1, MLEC, CLK4, RPL3, CAPZB, CCNT1, SLC30A1, MCM7, SLC4A7, MAFK, DERL1, SAMM50, CDCA7, RPL24, ALYREF, UQCR10, SLC25A3, HADHA, MRPL53, TOX4, OGDH, AKR1B10, RPL18A, SF3A2, ATP5PO, RPL17, DDX18, SCD, RRAS, BCAP31, NUFIP2, LGALS1, CDK11A, AFG3L2, RAB8A, PVR, MARCHF5, MRTO4, DDB1, AKR1C3, NUP43, NAT10, NDUFA13, DDX51, NME1, HM13, PPP2CB, UACA, CYB5R1, MGST2, EIF5A2, RNH1, NDUFS7, SNRPC, SAFB2, EPB41L3, IKBIP, HMGA2, RPL13, MCM3, WDR74, SIPA1L1, SMC4, SUB1, ZBTB38, SF3A3, SART3, KRT6B, C18orf21, NSUN5, WBP11, USP5, MMGT1, KIF20A, RPL13A, CDC42, MTX2, UQCRC1, ELOVL1, MTX3, TMED2, ILF3, SYMPK, RRAS2, EIF4A1, SARNP, NUCLEOLIN, SART1, RTN4RL2, UTP15, NDUFA12, MRPS16, ACTA1, AGPAT5, ABCB10, SLC25A20, UBTF, AAAS, YTHDC1, FAM3A, RBFOX3, DIMT1, ATAD3A, RAB6A, ZNF280C, ATP1A2, TIA1, HDAC2, ATP6V1A, CLPTM1, PLOD2, CKAP4, TFRC, BAZ1B, RPL36A, TOP1, MAX, PABPC3, PGD, TMEM11, DDX56, CWC22, COX5B, HLTF, NDUFA9, WDR18, PPIL2, TMEM237, AGK, CCT5, WTAP, RAB7A, HBB, PDIA3, RRP8, TUBB4A, PCBP1, RBM25, MRPS5, MRPL55, MRPL17, STIM1, THOC2, NUP210, RRS1, CISD1, ITGA2, PTPN1, STRA6, DDX42, TAGLN2, POLR2J, KDELR2, WDR36, NDUFB7, SNRPA, TMPO, STX4, DGKH, ORMDL1, DHX8, SEC62, SPINT2, SSRP1, AGR2, BCLAF1, PHB2, LBR, FAU, DCAF13, IQGAP1, CNP, SEC22B, EBP, IMP4, ZFR, CLN6, POR, XPC, XPR1, ABCG2, MDH1, KRT79, YIF1B, MRPS14, PFN1, LSM3, PARN, PWP1, HSPD1, COX4I1, CWC15, RRP1B, ZMYM3, KHSRP, TMEM223, UTP14A, RPL22, RPLP0, POLR2A, WDR1, ATP13A1, IPO5, SNAP23, STX1B, ELAVL1, KRT6A, TMX1, DAP3, SNRPF, LSM6, SNAP25, LDHA, SPECC1, ZC3HC1, FLII, YWHAH, ZNF346, MIB1, EHD3, RPS13, CENPB, METAP1, NUP42, ARFRP1, MRPL46, RIF1, RBM12B, KDM2A, BRIX1, GPR180, IGSF8, TCOF1, NUP85, MRPL32, GPRC5C, CHD3, RPN2, SIRPB1, ZNF280D, DDX47, LYAR, ERAL1, FKBP8, RAB8B, AP2A2, LEMD2, TGM2, SFXN4, MYBBP1A, PPIG, MPZL1, ZMPSTE24, PDIA6, DDX52, GPI, RPL38, RALY, RHOA, NAPB, FAR1, IMMT, DDX1, ATP5MG, NOP56, CCT8, C1orf174, MACROH2A2, NUP133, CSDE1, SPATS2L, SNRPB2, DSTN, NOL7, MRPS25, FAM162A, RPL6, PML, RAE1, CPSF2, SRSF4, KRT8, PQBP1, GFAP, NEFM, SYN1, PTBP3, LRPPRC, GNG12, TMEM201, MRPL39, PDLIM1, RAB13, NOL8, PDS5A, LIN7C, CCT3, CIRBP, DDX5, MGST3, SLC25A10, VCL, SRFBP1, U2AF2, SUV39H1, EXOSC10, MRPL24, SMC1B, SYT1, UCHL1, CISD2, TASOR2, CACNA2D1, FBL, SPCS1, LMNB2, UQCRQ, SMARCB1, AHNAK2, MSN, SLC38A2, HCFC1, GATAD2B, MOV10, SPG7, RRP1, YES1, GPR107, STRAP, PLP1, CD55, HMGB1, CNOT12, CDC40, PEBP1, NDUFS6, CCT2, BLM, RSF1, ZCRB1, PPCS, ITGA6, SERPINH1, TRIP12, H2BC26, PRPF40A, ABCC4, KRT14, LLPH, POLDIP3, RBM4, KRI1, RPS4X, PLEC, ITGA3, DDX50, SCAF11, LMNB1, MCM6, H1-3, CSTF3, TOMM20, ACAD9, ZCCHC8, ANXA1, EXOSC5, RALA, LUZP1, MRPL22, GNB2, NUP37, ATP5F1A, SDHA, UTP23, EMD, MT-CO3, RPS20, THOP1, RPL5, VAPA, LAMA5, EEF1A1, PGK1, PHF3, KIDINS220, UTP25, LEMD3, EHD4, STT3B, MCM4, FLNA, API5, EEF1D, AURKB, MET, ARF3, DNAJC11, DKC1, PAWR, MRPL20, ZC3H11A, MTARC1, RBM47, HP1BP3, RBM15, ZC3HAV1, CEBPZ, SYPL1, PKP1, EIF3L, CCDC71L, CENPP, CCAR1, DDX23, ATP2C1, MTA2, CLPB, GLE1, PYCR1, RPS21, MRPS17, RPF2, H2AC6, MYH10, RPS5, ACTR2, MRPS30, NQO1, RBM26, SEPTIN7, BYSL, TOP2A, TUBA4A, SNRPB, MT3, CAPZA1, NOC4L, RPL34, ECSIT, CAPRIN1, NR0B1, HKDC1, DES, PLS1, PALLD, SCAMP3, MAK16, RAB34, SRSF9, H2BC12, ACLY, POLR1G, ADNP, GOLGA2, LSAMP, MTCH1, HSP90B1, TMEM126A, CHD4, RPS8, CTNNA1, MCM5, ITGB4, CHCHD6, MTA1, SACK1H, NOL11, PDCD11, RAP1A, H2AZ2, TOP2B, OCIAD2, GABRB3, ATAD1, B3GALT6, ATP1B1, PLEKHA6, RANBP2, NIPBL, CETN2, STXBP1, SMC1A, RBBP7, STOM, SLC1A5, STOML2, PRNP, LMAN1, TOMM40, ABCC2, UQCRC2, SCRIB, LMO7, TENT4B, CCDC12, SON, MBOAT7, MRPL3, NCOA5, DHX33, HNRNPF, POP4, LACTB, FUBP3, MPHOSPH10, HAX1, NDUFS3, WDR33, RPS9, COX5A, SMNDC1, DHX36, VIM, AQR, SPEN, RBM17, RCL1, MRPL44, SLC25A15, ALDOA, FASN, XRCC6, SNRNP70, SENP3, RCC2, CHD1, STX1A, SYNE1, AATF, LRRFIP2, C19orf47, MRPL19, RBM39, ZNF800, ALDH18A1, DAD1, NXF1, MT-ATP6, PTCD3, NDUFA7, SUMO1, MEAF6, VAPB, RPS4Y1, FLNB, CDCA8, RBM22, PINX1, NDUFV2, ALB, CD109, MCM3AP, GADD45GIP1, RPL35A, ATP5PD, SLC30A6, MRPS28, RNPC3, EGFR, GOLGB1, DSG2, NUMA1, DDOST, U2SURP, ZC3H13, KRT5, RPS14, EIF3CL, ARID1A, MRPL37, LARP4, QSOX2, SLC7A11, SOAT1, ASPH, AFAP1, GLUD1, DEK, RPS6, CCDC127, GNAS, OCLN, CSTF2T, CDYL, TIMM17A, MRPS18A, MICOS13, GOT2, CEBPB, VDAC3, ZC3H18, RPL36, DNTTIP2, ARPC2, CPSF4, VPS35, ATXN2L, ARL6IP4, MPHOSPH8, CCT7, SSR4, SLC25A6, PHF2, CYBRD1, GTF2I, RPL27A, FRG1, DDX39B, SLC25A1, CD44, TP53I11, MRPS22, PABPN1, SMC5, SMARCC2, SNRPA1, ARHGDIA, CCDC47, MFAP1, MACF1, SLC7A5, MT-ND4, RBM10, SCAF1, RAB1B, RPS11, SLC6A6, RPL28, HRNR, ZMYND11, UBAC2, GPATCH4, RALB, TRPM4, SMC2, NSRP1, RPS28, PDLIM5, PHIP, EXOSC3, ZNF326, OXCT1, UHRF2, MRPL10, COXFA4, TM4SF1, CRMP1, KTN1, TRA2A, RACGAP1, TMEM165, NVL, NPM1, ABCC1, GCLM, RBBP6, COX6C, AIFM1, ERGIC1, SDHB, CTNNB1, MVP, MRPL27, ZCCHC7, SLC25A19, EEF2, SF3A1, ACBD5, MYEF2, EIF3A, COPA, ZC3H14, RBPMS, HNRNPAB, H2AC7, TIMM50, SP100, GNAI2, VDAC2, CTCF, BASP1, SURF4, PAF1, AP2B1, HEATR1, FLVCR1, VCAN, EXOSC8, HIP1, KPNB1, TNPO1, CD47, PDLIM7, NUP93, DNAJB12, EPHA2, CHAF1B, RPL9, PSIP1, DNAJB6, BANF1, ACADVL, RDH14, SLC3A2, CMAS, POLR1B, RBMS1, ITPRID2, SIPA1L3, KRR1, TIMM21, GAR1, RPL11, MPRIP, TOR1AIP1, HMOX1, NUP155, NDUFA8, HDAC1, FYTTD1, FLNC, RPSA, MOG, KLHDC7A, UTP18, MYL6, LMNA, ABCC3, MRPL9, PKP2, ESYT1, DIDO1, SYP, DDX41, RBMX2, NCBP2, RBM19, JUP, ITGB1, FLOT2, CCDC86, HSPA2, YME1L1, EXOSC4, GPC1, GLIPR2, ANO6, POLR2C, PEX14, UNC45A, CHAMP1, PRDX3, NOL12, TRAM1, GLS, MRPL15, RBMXL1, SNRPD2, FTSJ3, IMP3, PFKP, NDUFB9, JUND, EXOSC9, EZR, ADRM1, MRPL14, CYCS, NUP107, SAFB, RAI14, SSBP1, PLRG1, LARP7, SAP18, RAP1B, GOSR1, PLS3, ANXA2, NKAP, KRT7, AP2M1, CSTF1, CAAP1, NCKAP1, TPR, PSMD2, RBM4B, MT-ND5, RPP30, NDUFB10, SMCHD1, SRRT, AKAP8L, MRPL13, RAC1, RPL37, DAZAP1, PRSS1, SEH1L, GNL2, HSPE1, BUD31, DDB2, KRT81, TUBA1C, NDUFB4, H1-1, NDUFA5, KRT10, NOC2L, NOP2, ATP5ME, CHD2, YIPF5, HNRNPC, CFL1, ACSL3, POF1B, SUN1, ADD1, FTH1, SYNM, CPT1A, FBF1, PPIA, CACTIN, NOC3L, THOC6, CHERP, ALDH1A1, XRCC5, SUN2, SFXN3, DHX16, TTF1, TOMM22, ATP6V0D1, ITGAV, RUVBL2, UPF1, DDX27, DDRGK1, PSEN1, EPB41L2, PPP1R10, SFPQ, SQSTM1, MKI67, RSL24D1, XAB2, MACROH2A1, SND1, EEF1G, PPIE, MAVS, MRPS31, LRIF1, MAFG, TBL3, PPIL4, LIMA1, NIP7, C5orf24, EBNA1BP2, DMAP1, CANX, COX20, PDHA1, NOP58, ACIN1, CAMK2A, VDAC1, YWHAQ, TP53BP1, SRC, NOP14, VAT1, CPSF1, EWSR1, KRT19, AKAP1, CA12, GNL3, KIAA1671, MRPL4, RBM28, ERMP1, COIL, ACTN2, CLMN, PRPF3, STAG1, PRPF8, KRT77, ITPR3, ATP5F1B, SNRPD3, HMGN4, NSMCE4A, EIF4B, CBX5, MAGT1, MPG, DDX54, SERBP1, INCENP, EFHD2, RPL23, NDUFB1, RBM45, SLC4A2, CCDC51, RBFOX2, TES, FAM120A, TDRKH, SLC16A1, PDS5B, YWHAG, GAP43, NUP54, CGN, SLX9, P4HB, RAD23B, DBN1, APOBEC3B, DPM1, RAB14, SARM1, OXA1L, HELLS, TMEM179B, TM9SF2, PSPC1, SYNPO, C1orf35, YBX1, HRAS, NCAM1, RSL1D1, PRDX1, SRCAP, ATAD2, MTCH2, TMOD3, RPS19BP1, BAG2, NDUFA11, MRPL48, GNA11, RPL14, GLG1, CD59, DLG5, KRT4, MRPL23, PTGES, DNAJC10, FADS2, MRPS7, MYO18A, DDX39A, MRPL11, EFTUD2, PRSS3, RPS27, SRPRB, PPP1R12A, PLEKHG3, TUBB, CYFIP1, GTPBP4, TBPL2, FLG, BAD, LGALS8, SLC12A2, RHOG, TUBB4B, MYH14, EXOSC1, STARD9, IDH2, SRSF8, ZYX, MSH6, IGF2BP1, RPL32, ZC3H4, CENPV, VSNL1, PES1, ATP1A1, BSG, PTBP1, KPNA2, GNAO1, GOT1, EIF4H, WDR46, SAP30BP, RPS27A, DSC1, CDH2, NUP160, CBX8, LUC7L2, POLR2B, KIAA2013, LASP1, SURF1, YWHAB, DDX3X, TJP1, GSN, WDR43, DNAJA2, FH, AKAP8, SLC39A10, ACTN4, PCED1B, DDX17, TMX2, RAB2A, GOPC, EXD2, GHITM, SURF6, REXO4, RAN, CKB, HNRNPA0, SUZ12, SLC25A13, CBX1, CDC5L, RPL36AL, NUDT21, ILF2, ARPC1A, EMC3, SVIL, CSRP1, RHOT2, KIF5B, ACO2, LMAN2, TECR, WDR76, NRP1, NOL10, FLOT1, RPS7, TMEM209, NUP62, HMG20A, ZNF512, CNTN1, TLN1, TSPO, GRAMD1A, SYNJ2BP, PRKRA, WDR75, TPI1, ERH, GTF3C5, NUP50, POLRMT, ZNF185, SLC25A5, SMU1, RPL21, SHKBP1, WDR3, CTDSPL2, NSMCE2, RCC1, HMGA1, RPS18, EIF3B, NHP2, TIMMDC1, YWHAE, CLK1, HNRNPH2, SMARCA1, DLAT, ESF1, PPHLN1, HK1, CUL4A, TIMM22, EIF2S1, ATP6V0A1, NIPSNAP1, RAB1A, INA, RPS23, HLA-A, MYO1C, MLF2, GOLIM4, TM9SF4, RPS3, MDH2, TRAP1, URB1, MECP2, PRPF38A, LYN, OPA1, FXR1, FOXRED1, CSTF2, PGRMC1, SLTM, RPS16, ATP5PB, TARDBP, CRNKL1, EPS8, NONO, PABPC4, SLC25A16, DSG1, SUMO2, NUP214, PROCR, YWHAZ, MRPL12, EIF4A3, TMEM43, ATP5F1C, SUPT5H, ABCD3, LIMCH1, DNAJA3, TMED9, DHX15, NDUFB8, SF3B2, WFS1, SDAD1, LPGAT1, POP1, WASF2, VCP, RRP7A, HSD17B4, PTPRJ, MAGOH, SMC6, ZMAT2, MRPS34, KRT16, PSMD1, INF2, SLC2A1, RECQL, DHCR7, RPS3A, SLC25A32, COX15, ARMCX3, TEX10, PRPF31, DNAJA1, TFIP11, ACTB, RPRD1B, SNRNP40, SRSF1, HNRNPU, TONSL, DHX9, PDCD6IP, SF3B5, SRRM2, HNRNPH3, MRPL16, AHCTF1, VANGL1, TUBB2A, NDUFS1, FXR2, UTRN, ARPC5, TRMT6, PKM, CUL4B, RAB5C, BOP1, SUGP2, SRRM1, SLIRP, UQCRB, SCO1, TUBB3, PSMC2, WDR12, TIAL1, APOBEC3C, HSPA8, NDUFV1, TRMT1L, NDUFS8, TMEM41B, MT-ND3, CORO1C, RBBP4, RBMX, ZNF207, EIF6, RPS12, RHOT1, SF3B3, UBAP2L, UTP3, SNTB2, FUS, SCFD1, FN1, KRT82, NLE1, MTFP1, PRKCSH, PUF60, CHLSN, NOL6, PELP1, CPSF7, NOM1, NOLC1, RPS27L, RRP15, PPIL1, ATAD3B, STRBP, RBMS2, MRPS2, PKP4, DHX37, MRPL1, OCIAD1, TKT, RAB11A, DDX31, H1-0, PKP3, DDX24, HNRNPA1, CAT, TUSC3, PRCC, MRPL49, ERLIN2, HNRNPA2B1, GALNT2, SYNE2, GNAI1, CHMP4B, MFF, ZMYND8, SNRPD1, TIMM17B, TMED10, SF3B1, RPL31, RING1, RBM34, NOP10, VKORC1, MRPL43, NNT, RPP38, NDRG2, TMEM214, EMC4, H1-4, PRPF19, RPL29, ZCCHC10, B4GALT4, NUP88, CLTC, H1-10, GPRC5A, RAB18, C1QBP, MAN2A1

Column: elife-72867-supp1.xlsx-polyA_DMSO_vs_GSK591-Gene_Symbol; elife-72867-supp1.xlsx-polyA_DMSO_vs_MS023-Gene_Symbol
Genes (1173): CD47, CPSF1, DNAJC11, RSL1D1, MAGT1, PKP1, MLEC, XAB2, RPS7, KRT18, SLC7A11, TRA2A, PLS1, UTP6, ALDOC, SRSF5, SMARCA5, MTCH2, RBM19, SAFB2, CNP, GSN, ARPC5, CRMP1, RBM39, WTAP, CHCHD3, SPCS1, WDR1, MVP, MRPL39, DHX8, RPL31, TP53I11, NUP205, RAB3A, SNRPA, CENPB, RBM12B, DIMT1, RBM47, SCAF1, UACA, ZC3H11A, CDCA7, FTH1, NUP155, ATP2A2, H1-2, NOP16, ADD1, PGD, PRPF19, HNRNPK, RBMX2, UTP23, LMAN1, NOP14, RPL14, EXOSC2, MACROH2A2, H2AC6, SYT1, NCBP2, NCKAP1, NPM1, KPNA2, LGALS1, SLC4A2, GNL3, SMC6, ENO1, ILF2, ALYREF, MRPL11, DNM1, RIF1, PARN, RALY, CWC22, IGF2BP3, ATAD2, MCU, SF3A2, CHCHD6, GLUD1, ZYX, CSTF1, CAMK2A, TUBA4A, RPS27A, MPHOSPH10, PPP1R12A, NDUFS1, RPS3A, RPL24, HNRNPH1, SNRPB, SYP, LIMA1, KRT9, PTPRJ, MICOS10, KRT4, H2BC26, PKP2, PDCD11, SQSTM1, MRPL27, RBM15, WDR74, CKB, KRT19, SLTM, DNAJA2, DDX31, RPS21, CS, NDUFS7, WDR12, AKAP1, ATAD1, RPL11, MRPS18A, CENPP, DDX54, AATF, MRPL37, TJP1, MRPS5, MT-CO2, KRT77, CLDN11, CD55, MAK16, RPL18, KRT6A, ARF3, COX5A, ATP1A1, DNM2, MRPL16, MPG, MRPL47, MT1X, XPO1, SUGP2, CYFIP1, SF3A3, XRCC6, AKR1B10, LDHA, PDHB, DAD1, NUP188, DDX5, RPA1, LRPPRC, IGSF8, SURF4, SHKBP1, LIMD1, HSPE1, PSMD2, H2AC21, NUP88, UHRF1, NOP9, PRRT2, RPL21, MYO1B, RPS9, SF3B1, RRP15, HSP90B1, TIMM21, RPL10, CISD1, CYB5R3, MYOF, TENT4B, ZCCHC8, UTP15, NOP56, RUVBL1, PRKDC, EIF3B, PFKP, TAX1BP1, SSR4, VAPB, RBMS2, LPGAT1, DHX36, HMGA1, NUCLEOLIN, SMC1B, CTCF, H2BC21, NDUFB4, CCDC137, RAP1B, RRP36, NSUN5, PTCD3, TBL3, PABPC4, NDUFB7, GNL2, NR0B1, H1-0, NEDD8, ATP5MG, KRT85, TAF15, LBR, H2AC7, CETN2, VIM, ZDHHC5, SARNP, ELOVL1, HSPB1, MCM7, UNC45A, DHX30, MAP1B, ENO2, SNRNP40, WDR18, PRSS1, EWSR1, NUP98, ATP5ME, GOT2, CPSF3, MT-ND3, DSTN, ZNF326, SNW1, KTN1, GTPBP4, MET, TECR, RPL35, EDC4, AP2M1, RBPMS, CSTF2T, IMMT, PALLD, TMEM205, KRT16, SAP30BP, GOLIM4, MUC5AC, ITGB1, PDLIM5, NGDN, POLR2A, SRSF6, ANXA2, SYN1, APOBEC3B, RPL7, RAC1, EIF6, CKAP4, LMO7, RPL28, RAB5B, GPRC5C, CCAR1, SNRPA1, ACTN4, DSG1, NDUFS8, RPL4, MAPT, GNB1, TM4SF1, DDX3X, RBM25, CAPZA2, SLC25A11, GORASP2, CD109, GALNT2, LSAMP, EIF4A1, PGRMC2, H1-10, ATP1A3, ATP5F1C, ACTR3, SUMO2, WDR33, PIGR, MGST1, PGAM5, NUP210, RPL10A, PSMD1, ABCC2, TRAM1, CDH13, LEMD3, BYSL, HNRNPM, UQCRC2, TRA2B, ATP5PO, STOML2, CAPZA1, NUDT21, NOP58, GOT1, KHDRBS1, MACROH2A1, AP2A1, PES1, RPS11, ZNF638, PABPN1, HSP90AA1, CTNND1, ALDH1A1, PHIP, SLC3A2, ACTB, RPL26, SND1, MRPS7, RRP8, EIF4B, KIF23, PHF5A, ADNP, CPSF7, PRPF3, CCT5, MOG, CANX, PCID2, EEF1B2, STRA6, GOLGA2, DBN1, WDR36, NDUFA10, NIPSNAP1, NCAM1, BAZ1B, ATP5F1D, C5orf24, MYH9, SMARCA1, DHCR7, PPIB, MSN, FASN, DDX23, LDHB, NDUFS6, CDK11A, PTBP3, PRSS3, RPL6, NDUFS4, SLC1A5, PRDX1, THOC6, ATP1B1, MYL6, FCF1, MDH1, SSRP1, HSP90AB1, DLST, APOBEC3C, NAT10, CD59, TEX10, RAB14, IMP4, CTNNB1, NUP43, SRSF11, MKI67, SURF6, SNRPF, STT3A, TMPO, H2AX, HP1BP3, CAT, HADHA, PSPC1, NFASC, STXBP1, PHB2, RPL35A, SF3B3, GNB2, SLC26A2, RBFOX2, RPL22, DDX3Y, HNRNPH3, SPTBN1, SFPQ, NNT, UQCRQ, ITGAV, DLD, RPS25, PHGDH, KRT1, KRT7, PPP1CA, HCCS, ASPH, PPP3CB, GLG1, SART3, EXOSC9, TIMM17A, RPS12, RPS4Y1, CLTC, SLC25A10, DDX39B, TFAM, SLC25A3, WDR46, WASF2, DIDO1, TAGLN2, IDH3A, PPP1R10, RPS18, LAMA5, SMU1, SAP18, RBM4, ATP6V0D1, RPL34, ITGA2, RBM5, U2AF2, HPCAL4, RPF2, DDX17, PACSIN1, PDHA1, MYEF2, SNRPD3, RPL30, NOL6, CYCS, SLC25A22, UQCRC1, NOLC1, POLDIP3, EPHA2, RRP7A, NCOA5, HADHB, ATP6V0A1, YWHAE, JUP, RPS3, NOL11, POLR2E, SDHB, MLF2, MRPL2, INF2, RPL36A, PLCD3, RAB35, CNTN1, NDUFV2, PHB1, ZMYND11, TARDBP, AKAP17A, RPL13A, CHTOP, EEF2, PHF14, ACAD9, DDX10, RPL37A, ATP1A2, ARHGAP11A, NUP85, KRT10, ZNF512, YWHAH, RAB10, PKP4, PRP4K, TMEM109, FBL, RPP38, HNRNPF, NOC3L, EEF1A1, URB2, ELAVL1, WDR76, RPL38, YME1L1, SIRPB1, GLS, PRNP, VDAC2, GNAO1, IK, RRS1, ABCB10, EBNA1BP2, DDOST, ACIN1, MICOS13, PDLIM1, UTP3, GLYR1, NOL10, SYNE2, TSPO, TUBB2A, KIF5B, RAB21, EEF1G, ACLY, HRNR, CIRBP, PDIA3, NDUFB10, PTBP2, TUBB4B, SCFD1, EMG1, LASP1, LUC7L3, RRP1, TRMT1L, FLOT2, ATP5F1E, HNRNPUL2, SLC25A13, KPNB1, YWHAQ, SRRM1, RPS27, RBM6, RPL32, SLC25A1, CNBP, TUBB, SF1, FYTTD1, RPL18A, DDX47, RECQL, GNAI2, SNRPD1, NDUFA6, CCT7, UTP14A, BASP1, NUP42, CAPZB, DAZAP1, PDS5A, GRSF1, AURKB, TIA1, CDC5L, H2BC12, PWP1, SAFB, GPC1, HSPA8, EXOSC5, EIF2S1, DDX41, URB1, HNRNPU, SCAF11, ZCRB1, RPS16, TMED9, RPS4X, AP2B1, SSBP1, ZFR, HELLS, RPL12, FLNC, ATXN2L, PRPF6, MDH2, MYO19, SYMPK, IDH3B, PABPC3, SYNJ2BP, MYADM, RPS10, TUFM, NDUFA3, ALDH3A2, RRAS, CAPRIN1, PNO1, EPB41L2, AAAS, ERH, TOP2A, DSP, GLE1, RPF1, ATP5IF1, ATP6V1B2, RAB8B, IMP3, NUCB1, POLR2C, SUN1, GNAS, GPD2, SNRPD2, LARP1, ARPC1A, STT3B, SLC39A10, PCBP3, DDX51, LUZP1, SRRM2, TIMM22, SLC1A2, PARP1, TIMMDC1, PPP2CB, HNRNPA1, DSG2, HNRNPD, VSNL1, RPS24, ALDH3B1, NDUFA12, SPCS3, WDR75, H2AZ2, LAS1L, TPI1, KIAA1671, NCBP1, MARCKS, COX4I1, POR, NOP2, UTP18, KIFC3, MRPL19, TUBA1C, NOM1, EHD2, CPSF6, KRT81, U2SURP, AFAP1, SLC25A6, EIF3CL, PABPC1, GOLGB1, KRT79, MRPS22, DCD, GPATCH4, AQR, PAWR, MYH10, CWC15, LAMP1, TOR1AIP1, PPIE, RPL27A, CACNA2D1, LARP4, RBM3, NOC4L, HBB, SPG7, SPTAN1, SNRPB2, FIP1L1, CRNKL1, EXOSC6, HNRNPAB, TIAL1, H1-4, GAPDH, RPL3, CCDC71L, SFXN3, TMED2, ACTA1, CTTN, EXOSC10, RPLP0, NOL8, DNTTIP2, SRSF3, EIF3A, TSPAN7, SRSF7, DDX24, BSG, RPL23, GTF3C5, PUM2, SEPTIN7, KDM1A, MRPL20, TUBB4A, GAP43, HSPA2, DDX21, SYNM, MARCKSL1, RAVER1, WDR3, SRSF4, PELP1, SLC30A1, SNRPC, ACTN1, NUMA1, ARPC1B, MTREX, RCL1, SYNCRIP, RPS15A, MT-ND5, RRP1B, NOC2L, CDC40, NUP54, CDC42, CSRP1, RPS15, XRCC5, EHD4, NONO, TMEM237, DDX27, KRI1, PLP1, MFAP1, RBM45, ITGB5, PRPF4, XRN2, LMNA, WBP11, STIM1, PPIL1, ARHGDIA, CCT3, PPHLN1, YTHDC1, NAPB, RPL29, IGF2BP1, EPB41L3, TRPM4, CSDE1, RHOG, FLNA, RAI1, RNPC3, DHX9, YES1, UQCRFS1, SFXN1, NKRF, GNAQ, RAB8A, STRAP, LMNB2, RBM34, AGK, UPF1, MRPL15, NIPBL, SACK1H, HK1, ATP6V1A, NDUFB9, TIMM50, PRDX2, HMGA2, ZC3HAV1, LMNB1, KHSRP, TMEM11, FLG2, RANBP2, KRT8, EBP, SCAMP3, ZC3H14, RBM7, NDUFS3, RPS23, METTL16, DPYSL2, CEBPZ, BCLAF1, ANXA1, DDB2, MYH14, STX1A, POLR1C, EZR, RPL8, SART1, VCP, UQCR10, PTBP1, SPATS2L, FAU, MTA1, RNPS1, POLR2B, PSMC2, RRP9, MYBBP1A, UTP20, H1-5, FAM120A, NDUFA13, CYB5R1, RSL24D1, BUD31, GNAI3, PEBP1, FUBP3, RPS19, MSH2, SEC62, SNRNP200, KRT14, BUD13, DCAF13, MRPS28, PPIA, GLCE, RBM22, SUPT6H, CGN, OXA1L, BCAS2, IDH2, CBX1, NDUFA7, VAMP3, HMOX1, HEATR1, EPRS1, MCM2, FTSJ3, AHNAK, B4GALT4, PCED1B, NME1, PFN1, MAGOH, PCBP1, NSRP1, EMD, RAN, LGALS8, FBF1, NXF1, NUP93, DHX37, SMC1A, SLC25A5, HDLBP, MRPL3, SCD, UBAP2L, VDAC3, ZCCHC9, MPRIP, DDX56, RPL9, GTF2I, FLNB, DES, CUL4A, SF3A1, NQO1, G3BP1, FAM3A, SVIL, SMC2, SPECC1, GNMT, SERBP1, RBM17, SSB, TOX4, NSA2, EIF5A2, SOD1, GAR1, OGDH, MRPS2, RAB1B, SPEN, PPIL4, DDX50, VCAN, CHD1, RPS13, EIF4H, NOP10, PLRG1, RTN4RL2, H1-1, TUBB3, RPS14, ABT1, KLHDC7A, RBMX, KRT82, HSPD1, CLPB, NDUFA9, MOV10, AKAP8L, RPL15, PVR, BCAP31, ALB, DHX15, SF3B2, RBMXL1, PPIG, RPS5, LSM6, ISG20L2, CYC1, CPSF4, EMC7, GPI, PPIL2, COPA, ACTBL2, EXOSC1, GNA13, HNRNPH2, RPL13, LSM14A, API5, COXFA4, LIMCH1, THRAP3, EFTUD2, MRPL44, GFAP, NSF, RPS8, CCDC59, NDRG2, KRT2, BMS1, PLEKHA6, RAB7A, SYNGR3, PKM, MTA2, FUS, RANGAP1, HNRNPA0, PUF60, POP1, HNRNPR, S100A10, ATAD3A, NDUFA8, RPSA, P4HB, RPS20, C18orf21, CHERP, YWHAB, ACAT1, SLC25A16, SAMM50, STX1B, RAB1A, SLC16A1, COX5B, SP100, RHOT2, OCIAD1, TPR, MT3, YIF1B, INA, SMC5, EIF4A3, MYO1C, RPL5, RBM15B, PDCD6IP, DGKH, DDX39A, OXCT1, DDX52, HRAS, CELF1, NDUFV1, RAB5A, CMSS1, PYCR1, SRRT, PGK1, KRT5, PLEC, RPL27, POLR2G, UQCRB, WDR43, BOP1, RBM28, TMED10, RPL37, CSTF2, KRT17, HNRNPL, ABCC4, NUP160, NDUFS2, COX15, AIFM1, MRPL14, RPL19, SUPV3L1, RBBP7, HNRNPA3, SF3B4, MBNL1, SNRNP70, EHMT2, AFG3L2, PAK1IP1, ATP5F1B, ZMAT2, PDIA6, ADAR, DAP3, CDYL, PRPF38A, HAX1, CPSF2, MAP2, ZNF280C, GLIPR2, BUB3, RPS6, MCM3, OPA1, RRP12, CCT8, CBX5, BCAM, TFRC, DDX18, AHCTF1, ACBD5, SDHA, RAE1, CCNT1, CAV1, SLIRP, AKAP8, NHP2, SRSF9, PLS3, CA12, RBM10, SLC25A12, DKC1, RBM4B, SON, SRSF2, NOL7, DHX33, IKBIP, BRIX1, GNAI1, RPL36, VAPA, RAB11A, FKBP8, YWHAZ, HNRNPUL1, VDAC1, SRSF1, FLG, EMC1, NDUFB1, RPS2, MGST3, SEC11A, NEFM, RAB2A, RPL17, STRBP, HNRNPC, FUBP1, MRPS14, DHX16, YBX1, CSTF3, PCBP2, MRPL22, ATP5F1A, ALDOA, RPL23A, CFL1, G6PD, ATP5PD, YWHAG, RPL7A, ILF3, SEC13, HNRNPA2B1, GPM6A, CHAF1B, MRPL43, RAP2B, HSPA9, PRPF8, ERMP1, UCHL1, KRR1, RPL36AL, NLE1, NEFL, DDX1, UTP25, ATP5PB, FADS2, ABCC3, MBP, MATR3, CSE1L, PTMA, RPS28, SPCS2, ACO2, ZC3H18, NDUFB5
